Gene lists read by software from the paper's tables and supplementary files (Rummagene). Names were converted to human gene symbols, whatever the organism studied; row order is not kept.

Genes (5): GAPDH, HPSE, MMP14, MMP2, MMP9
Column: 1471-2407-9-304.nxml--Gene
Caption: and subsequently subjected to PCR amplification by using HPSE and GAPDH specific primers (Table **1**)  primers sequencesHPSEMMP2MMP9MMP14GAPDH

Paper: PMC2743710
